Gene lists read by software from the paper's tables and supplementary files (Rummagene). Names were converted to human gene symbols, whatever the organism studied; row order is not kept.

Genes (27): TRPV4, TRPV2, MCOLN3, TRPC7, TRPM6, TRPC3, PKD2, TRPV6, TRPM2, PKD2L2, TRPC1, TRPM5, TRPV5, TRPC5, TRPM8, TRPM1, TRPC6, MCOLN1, TRPM4, TRPA1, TRPM7, TRPM3, TRPV3, TRPC4, MCOLN2, TRPV1, PKD2L1
Column: JDR2022-3975147.nxml--Gene
Caption: TRPV1-205, TRPV2-209, TRPV3-208, TRPML1-202, TRPML1-203, TRPML1-204, TRPML1-205, TRPML1-210, TRPML3-204, TRPML3-205, TRPP1-203, TRPP1-206, and TRPP1-207. **Table 1**  Summary of expression of TRP genes and their isoformsTRPA1TRPC1TRPC3TRPC4TRPC5TRPC6TRPC7TRPM1TRPM2TRPM3TRPM4TRPM5TRPM6TRPM7TRPM8TRPV1TRPV2TRPV3TRPV4TRPV5TRPV6TRPML1TRPML2TRPML3PKD2PKD2L1PKD2L2

Paper: PMC9365613
